Gene lists read by software from the paper's tables and supplementary files (Rummagene). Names were converted to human gene symbols, whatever the organism studied; row order is not kept.

Genes (6): CYP2D6, CYP2C9, CYP3A4, CYP3A5, CYP2C19, CYP1A2
Column: BIT-114-2648-s001.docx-2-Table_S3_Gene_expression_changes_in_liver_metabolizing_enzymes_under_inflammatory_gut-liver_crosstalk
Caption: Figure S1. GSEA can reveal more nuanced pathway regulation that might have been masked by strict cut‐offs in gene‐based approach. Figure S2. The cytokine/chemokine production in the inflammatory gut‐liver crosstalk (n=4, mean±SD). Figure S3. TNFα (5 ng/mL) and IFNγ (5 ng/mL) synergistically enhanced CX3CL1 in gut epithelial cells (24 hr). Figure S4. IL‐1β (1 ng/mL) and IFNγ (5 ng/mL) synergistically enhanced CXCL9/10/11 in gut epithelial cells (24 hr). Figure S5. A confocal micrograph of the gut MPS illustrates the polarized epithelium on top of the transwell membrane and the dendritic cells underneath the membrane. Figure S6. A) The liver module contains a rigid, thin (0.25 mm) polystyrene scaffold with 301 microchannels (diameter=0.3 mm) that serve to localize and aggregate primary human hepatocytes and Kupffer cells into miniature liver tissues. Figure S7. Immunofluorescent staining for DNA synthesis marker (EDU) and mucin marker (MUC5AC) revealed an overlap between proliferative population and the MUC5AC‐positive HT29‐MTX cells. Table SI.XXX Table SII.XXX Table SIII. Gene expression changes in liver metabolizing enzymes under inflammatory gut‐liver crosstalk. Table SIV. Common gene sets up‐regulated in gut and liver during interaction. Table SV. Common gene sets down‐regulated in gut and liver during interaction. Table SVI. Unique gene sets up‐regulated in liver during inflammatory gut‐liver crosstalk. Table SVII. Unique gene sets up‐regulated in gut during inflammatory gut‐liver crosstalk. Table SVIII. Unique gene sets down‐regulated in liver during inflammatory gut‐liver crosstalk. Table SIX. Unique gene sets down‐regulated in gut during inflammatory gut‐liver crosstalk. Table SX. TLR expression (Log10 expression normalized to GAPDH). Table SXI. Comparison of cytokine/chemokine concentrations obtained on the gut‐liver interaction platform versus the in vivo values in patients with systemic inflammation  Click here for additional data file

Paper: PMC5614865
